Source: Rummagene, which extracts columns of genes from supplementary tables. Genes are given as human symbols even where the study used another organism, and not in the table's order.

Genes (5): CS MECP2 MET SLC6A7 UNK
Column: pntd.0000529.s003.xls-table_S2-Function; pntd.0000529.s003.xls-All_notes-Function
Caption: of molecules involved in cellular signaling, proteolysis, stress response, transcriptional regulation, and repair (see **Table S3**)  Aedes aegypti transcriptome data. The Aedes aegypti response to filarial worm infection is comprised of molecules involved in cellular signaling, proteolysis, stress response, transcriptional regulation, and repair.(0.08 MB XLS)  Click here for additional data file

Paper: PMC2752998
